Gene lists read by software from the paper's tables and supplementary files (Rummagene). Names were converted to human gene symbols, whatever the organism studied; row order is not kept.

Genes (1534): A2ML1 A4GALT AARS1 ABAT ABCA1 ABCA12 ABCC2 ABCC3 ABCG2 ABHD17C ABLIM1 ABLIM3 ACACA ACADVL ACAP2 ACBD5 ACKR3 ACP6 ACSL1 ACSL3 ACTB ACTG1 ACTMAP ADAM10 ADAM15 ADAMTS17 ADAMTS19 ADAMTS9 ADCY1 ADCY5 ADCY9 ADGRF4 ADGRG1 ADGRL1 ADGRL2 ADGRV1 ADM2 ADPGK ADRA2C AFAP1 AFAP1L2 AGPAT5 AGR3 AGRN AHNAK AHNAK2 AK4 AKAP9 AKR1C3 ALAD ALCAM ALDH3B2 ALG8 ALS2CL AMIGO2 AMPD2 AMZ1 ANAPC5 ANKRD11 ANKRD13B ANKRD18A ANKRD18B ANKRD31 ANKRD52 ANKZF1 ANO10 ANXA1 ANXA2 ANXA8 ANXA9 AOPEP AP4B1 APLP2 APOD APOLD1 AQP3 ARFGEF3 ARFIP2 ARHGAP10 ARHGAP11A ARHGAP11B ARHGAP21 ARHGAP36 ARHGEF10L ARHGEF2 ARHGEF4 ARHGEF40 ARID2 ARID5B ARL13B ARL4A ARMCX1 ARMCX2 ARMCX3 ARMCX4 ARMCX6 ARRDC1 ARSJ ASAP2 ASAP3 ASB6 ASCL1 ASIC4 ASNS ASPM ASS1 ASTL ATAD2 ATAD2B ATAD5 ATG2B ATIC ATP11A ATP11B ATP1B3 ATP2A3 ATP2B1 ATP2B4 ATP2C2 ATP6V0D1 ATP6V1B1 ATP7A ATP8A2 ATP8B1 ATP8B2 ATR ATXN1 ATXN2L AURKB AZIN1 B3GALNT1 B4GALNT1 B4GALNT4 B4GALT1 B4GALT5 BACE2 BAG1 BAG3 BASP1 BATF BAZ1A BCAR1 BCAS1 BCAS3 BCL2L11 BCL9L BCORL1 BEST1 BHLHE40 BLM BLNK BLTP3B BLVRB BMERB1 BMF BMP5 BMP7 BNIPL BOK BRCA1 BRCA2 BRI3BP BRINP3 BRIP1 BTG1 BUB3 C1GALT1 C1QTNF6 C1orf226 C21orf58 C3 C6orf132 CA11 CA2 CA8 CACHD1 CACNA1H CACNB1 CACNB3 CACNG4 CALCOCO1 CALCR CALHM2 CALM1 CALR CAMK2B CAMK2G CAMSAP3 CAPG CAPN13 CAPN2 CAPN8 CAPS2 CAPZB CARD14 CARNS1 CARS1 CASK CASKIN2 CAST CAT CAV1 CAV2 CBFA2T3 CBS CBX5 CBX6 CCDC117 CCDC120 CCDC125 CCDC138 CCDC14 CCDC150 CCDC170 CCDC18 CCDC47 CCDC6 CCDC83 CCDC88C CCDC89 CCDC9B CCN5 CCNG2 CCNL2 CD109 CD276 CD47 CD55 CD59 CD81 CD9 CDC14A CDC14B CDC42BPG CDC45 CDCA5 CDCA8 CDH1 CDH18 CDH24 CDH26 CDH3 CDK14 CDK17 CDK18 CDK20 CDK5RAP2 CDK6 CDKN1A CDKN1B CDKN2B CDSN CDT1 CDYL2 CEBPG CELSR1 CELSR2 CEMIP2 CENPE CENPI CENPK CENPN CENPO CEP135 CEP15 CEP152 CEP164 CEP170B CEP192 CEP250 CEP295 CEP68 CEP78 CEP85 CERCAM CERS2 CGN CGNL1 CGREF1 CHAF1B CHD1L CHD2 CHD4 CHD5 CHDH CHEK2 CHFR CHPF2 CHRD CHST15 CHST3 CHTF18 CIC CIP2A CIT CKAP4 CKAP5 CLCC1 CLDN9 CLEC3A CLIC3 CLIP2 CLMB CLN3 CLSPN CLSTN2 CLSTN3 CLU CMC2 CNPPD1 CNTRL COA1 COBL COL11A2 COL12A1 COL16A1 COL18A1 COL21A1 COL28A1 COL4A5 COL4A6 COL5A1 COL6A1 COL9A2 COX14 COX6C CPAMD8 CPAP CPD CPEB4 CPNE2 CPNE3 CPSF6 CPT1A CRABP2 CRACR2A CREB3L4 CREBRF CREG2 CRIM1 CRIP2 CSPP1 CSTB CTBS CTDSP2 CTNNA1 CTPS1 CTSD CTSF CTSH CTSL CTTNBP2NL CXCL12 CYB561 CYP1B1 CYP24A1 CYP26B1 CYP2J2 CYRIB CYTH3 DBF4 DBF4B DBI DBN1 DCBLD1 DCDC2 DCP2 DCPH1 DCTN5 DDB1 DDIAS DDIT4 DDR1 DDX10 DDX11 DDX46 DEF8 DEK DENND3 DENND4A DENND5A DEPDC1 DGAT2 DGKA DGKE DGKH DHCR7 DHRS2 DHTKD1 DIAPH2 DIS3L DKK1 DLG2 DLG5 DLGAP5 DLL1 DMPK DNA2 DNAJB1 DNAJB6 DNAJC10 DNAJC6 DNAJC9 DNMT1 DNPEP DOP1A DRAM1 DSC2 DSCC1 DSE DSG2 DSN1 DTNA DTX4 DTYMK DUSP10 DUSP16 DUSP2 DUSP8 DVL2 DYNLL2 DYNLT3 DYRK1B E2F8 EBAG9 ECI1 ECT2 EEF1A2 EEF1D EEF2 EEIG2 EFEMP1 EFNA1 EGFR EIF3G EIF4B ELAPOR1 ELF1 ELF4 ELP2 EMC7 EME1 EML1 EML5 EMSY ENC1 ENO1 ENO2 ENTPD8 ENTREP1 EOLA2 EPAS1 EPB41L2 EPB41L5 EPHA2 EPHA4 EPHB2 EPOR EPPK1 EPRS1 EPS8L1 EPS8L2 ERBB2 ERBB4 ERBIN ERF ERGIC1 ERO1A ERRFI1 ESCO2 ESPL1 ESR1 ESRRG ETNK2 ETS2 EVL EVPL EVPLL EXO1 EXOSC9 EZH2 EZR F12 F2RL1 FADS1 FADS3 FAM111A FAM178B FAM184A FAM217B FAM234B FAM47E FANCA FANCD2 FANCI FANCM FANK1 FARP1 FASN FAT1 FBLN2 FBN1 FBXO34 FDFT1 FGD3 FIBCD1 FKBP5 FLNA FLNB FLRT3 FLVCR2 FMN1 FMNL2 FN1 FOS FOSL2 FOXA1 FOXK2 FOXM1 FOXO3 FRAT2 FREM2 FRK FSCN1 FSD1 FSTL3 FSTL4 FTL FURIN FUS FUT9 FZD4 G6PD GABARAPL1 GABBR1 GABRP GALK1 GALNS GALNT6 GALNT7 GAN GANAB GAPVD1 GAREM1 GARNL3 GATA2 GBP2 GDF15 GEN1 GFPT1 GFRA1 GGA2 GIGYF1 GIPC1 GIPR GJB3 GLCCI1 GLIS2 GLUD1 GLUL GMPS GNA14 GNAI2 GNPNAT1 GNPTAB GOLGA4 GOLGB1 GPC1 GPD2 GPER1 GPHRB GPNMB GPRC5A GPT2 GREB1L GRHL2 GSE1 GTF2IRD1 GTF3C1 GULP1 H1-2 H1-3 H1-5 H2AC11 H2AC13 H2AC18 H2AC19 H2AP H2AZ1 H2AZ2 H2BC15 H2BC17 H3C14 H3C15 H3C2 H3C8 H4C14 H4C15 H4C5 HAUS8 HAX1 HBP1 HECTD2 HECTD4 HECW2 HELLS HELZ2 HES1 HEY2 HHIPL2 HIF1A HIPK2 HK1 HK2 HLA-F HMCN1 HMGB2 HMGCLL1 HMGN1 HNRNPA2B1 HNRNPH1 HNRNPH2 HNRNPR HOMER3 HPS1 HSCB HSF1 HSH2D HSP90AB1 HSPA1A HSPA1B HSPA8 HSPB8 HSPG2 HSPH1 HUWE1 IARS1 ICAM1 ID3 IDH1 IDI1 IDS IDUA IER2 IER3 IFI6 IFITM10 IGF1R IGFBP3 IGFBP4 IGFBP5 IGSF1 IGSF3 IGSF9 IKZF2 IL17RB IL4R IMMP2L INF2 INHBA INPP4B INSIG1 INSR INTS3 IQGAP3 IRF5 IRF6 IRS1 IRX2 ISOC1 ITCH ITGA2 ITGA3 ITGA6 ITGB4 ITGB6 ITGB8 ITIH6 ITPR2 ITPR3 ITPRID2 ITPRIPL2 JAK1 JAK2 JMJD1C JPH3 JUNB JUP KANK2 KAT6B KAZALD1 KCNK15 KCNK2 KCNN4 KDELR2 KDM2A KDM3A KDM6B KIAA0319 KIAA0513 KIAA1217 KIF11 KIF14 KIF15 KIF20B KIF21A KIF23 KIF3C KIFC1 KIFC2 KIFC3 KLC3 KLF13 KLF4 KLF6 KLHL24 KLHL4 KLHL5 KLK11 KLK6 KMT5A KNL1 KNTC1 KRT10 KRT13 KRT18 KRT19 KRT23 KRT7 KRT8 KRT80 KRT83 KTN1 KYNU L1CAM LAD1 LAMA5 LAMB1 LAMB2 LAMB3 LAMC1 LAMC2 LAPTM4A LARGE1 LDHA LDLR LEO1 LFNG LGALS1 LHFPL2 LIG1 LIMA1 LIMK1 LIN7A LMBR1 LMNA LMNB1 LMO7 LNPEP LOXL1 LOXL4 LPCAT1 LPIN1 LRCH3 LRIG1 LRP1 LRRFIP2 LRRK1 LRSAM1 LSR LSS LTBP2 LTBP4 LXN LYPD1 LYPD3 LYPD6B LYSMD4 LYST MACC1 MACF1 MACO1 MAD2L1 MAFB MAGI1 MALL MALRD1 MAML2 MAN1A1 MAOA MAP2 MAP2K1 MAP3K1 MAP3K14 MAP4K5 MAP7D1 MARCKSL1 MAT2A MBOAT1 MBOAT7 MCEE MCM8 MCOLN3 MDM2 MED12L MED13L MED16 MEGF8 METAP1D MGLL MGP MIA3 MICALL1 MICALL2 MIS18BP1 MKNK2 MLLT3 MLPH MLXIPL MME MMP16 MMP17 MNX1 MOB3C MPHOSPH9 MPPED2 MPZL1 MPZL2 MRC2 MRFAP1 MRTFA MSI2 MSX2 MT-CO3 MTCL2 MTHFD2 MTMR11 MTR MTSS1 MUC16 MUC5AC MUC5B MVD MXD1 MXD4 MYB MYBL1 MYBL2 MYC MYEF2 MYH14 MYO15A MYO15B MYO16 MYO19 MYO1B MYO1E MYOF MYORG N4BP3 NAAA NAALADL2 NABP1 NACC2 NANS NASP NAV2 NBN NBPF1 NBPF10 NBPF8 NBPF9 NCAM2 NCAPG NCAPG2 NCKAP5L NCOA1 NCOR1 NDE1 NDRG4 NDUFB9 NEBL NECAB1 NEDD9 NEMP1 NFATC4 NFKBIZ NFRKB NHERF1 NHERF2 NHSL3 NIBAN2 NIPA1 NKTR NMD3 NME4 NNT NOC2L NOS1AP NOTCH1 NOTCH3 NOXA1 NPHP3 NPIPA1 NPIPB3 NPNT NPR1 NPR3 NPY1R NR2F2 NR4A2 NRCAM NRIP1 NRP1 NSD2 NSMF NT5C2 NT5C3A NT5DC3 NT5E NTN4 NUAK1 NUCB2 NUP160 NUP205 NUP210 NUP43 NUSAP1 OBSCN OCLN ODF2 OGT OLFM1 OVOL1 OXR1 P2RX2 P2RY2 P3H1 P4HA1 PABPC1L PACSIN3 PAICS PALLD PAM PAPSS2 PARPBP PASK PATE2 PAXBP1 PBX3 PCCA PCDHB16 PCDHGC3 PCED1A PCGF1 PCK2 PCNT PCNX4 PCSK6 PDE3B PDE5A PDE7A PDE8A PDIA3 PDIA5 PDLIM7 PDPR PDS5B PDXDC1 PDXK PDZK1 PERP PFKFB3 PGM1 PGM2L1 PGR PHACTR2 PHACTR4 PHF19 PHF23 PHGDH PHIP PHKA2 PHLDA1 PHLDB2 PHOSPHO2 PHYKPL PIAS3 PIBF1 PIEZO1 PIK3C2B PIK3IP1 PIM1 PINK1 PIP5KL1 PITPNM1 PITPNM2 PITPNM3 PKD1L2 PKHD1L1 PKIB PKP1 PKP3 PLCB3 PLCB4 PLCD3 PLCXD3 PLEKHA6 PLEKHG4 PLEKHH2 PLEKHN1 PLK4 PLPP5 PLXNA1 PLXNA2 PLXNA3 PLXND1 PMEPA1 PMP22 PNISR PNRC1 PNRC2 PODXL POLA1 POLE POLH POLQ POLR2A POMT1 POTEE POTEF POTEG POTEI POTEM PPIF PPL PPP1R14B PPP1R15A PPP2R3C PPP2R5A PRAG1 PRC1 PREX1 PRG4 PRICKLE2 PRIM1 PRKCA PRKCE PRKCI PRLR PROSER2 PRPF3 PRRT3 PRSS23 PRSS8 PRXL2A PSCA PSMA7 PSMD14 PSORS1C1 PTCH1 PTDSS1 PTGES3 PTGR1 PTMS PTP4A2 PTPRK PTPRN2 PTPRS PXN PYCR1 PYGL PYGM PYROXD2 QPRT R3HDM1 RAB11FIP3 RAB11FIP4 RAB15 RAB17 RAB30 RAB6B RABEP1 RACGAP1 RAD51C RALGDS RAMP3 RAP2B RAPH1 RARA RARG RASA4 RASAL1 RASGRP1 RBBP8 RBBP8NL RBM12B RBM15 RBM38 RBM39 RBM6 RBMS1 RBPMS RCN2 RECQL RECQL4 RET RFC3 RFC4 RFX5 RGS11 RGS22 RGS6 RHBG RHOB RHOBTB1 RHOBTB3 RHOC RHOD RHPN2 RIMS4 RIPOR3 RLN2 RMND1 RMND5B RND3 RNF126 RNF207 RNF213 RNF223 RNF32 RNF43 RNF8 ROBO1 RPAIN RPL18A RPL37 RPLP0 RPP38 RPS2 RPS6KA2 RREB1 RTKN2 RUMY4 RYR1 S100A10 S100A11 S100A13 S100A14 S100A9 S1PR3 SACK1A SALL2 SALL4 SAMD11 SAP30 SAPCD2 SASH1 SAT1 SAXO6 SCARA3 SCCPDH SCD SCLT1 SCN1B SCNN1A SCRIB SCUBE2 SDK1 SDK2 SEC16A SEC31A SEC63 SEMA3B SEMA3D SEMA3E SEMA3F SEMA4C SEMA5A SEMA6C SERPINF1 SESN3 SETD1B SETD5 SFI1 SFMBT1 SFN SFT2D1 SFXN2 SFXN3 SGK3 SGO1 SGO2 SGSH SH2D4A SH3BP4 SH3BP5L SH3GLB2 SH3PXD2B SH3RF2 SH3TC2 SHANK2 SHH SHISA2 SHMT2 SIAH2 SIK1 SIPA1L1 SIPA1L2 SIPA1L3 SKA2 SLC11A2 SLC12A2 SLC16A1 SLC16A6 SLC1A2 SLC22A15 SLC22A17 SLC25A1 SLC29A4 SLC2A10 SLC2A14 SLC2A6 SLC31A1 SLC35C1 SLC35D4 SLC35E2B SLC38A1 SLC38A2 SLC39A6 SLC3A2 SLC44A1 SLC46A1 SLC4A10 SLC4A2 SLC4A3 SLC4A8 SLC6A14 SLC6A6 SLC7A1 SLC7A11 SLC7A2 SLC7A8 SLC9A1 SLC9A2 SLF1 SLIT2 SLITRK6 SLTM SMAD3 SMARCA2 SMC1A SMC4 SMIM14 SMIM15 SNED1 SNRNP48 SNX4 SOCS4 SORL1 SORT1 SOX13 SPAG5 SPATS2 SPC24 SPDEF SPECC1 SPEG SPEN SPHK1 SPIDR SPINT1 SPOP SPTAN1 SPTB SPTBN1 SPTBN2 SPTLC3 SQSTM1 SRCIN1 SREBF1 SRF SRGAP2 SRGAP2B SRGAP2C SRI SRPK2 SRSF1 SRSF10 SSH3 ST6GALNAC2 ST8SIA6 STARD13 STARD4 STARD9 STC2 STIL STON2 STXBP5 SUCO SULF1 SULF2 SUV39H2 SVIL SYCP2 SYNE2 SYNJ1 SYPL1 SYT12 SYT17 SYT8 SYTL2 SYTL4 SYTL5 TACC1 TAGLN2 TANC1 TARS1 TBC1D14 TBC1D16 TBC1D30 TBC1D31 TBC1D3B TBC1D9 TBCA TC2N TCP11L2 TELO2 TENM4 TENT5A TET2 TEX14 TEX2 TFAP2C TFE3 TFF3 TFPI TGFB1 TGFB2 TGFBR2 TGM2 TH THBD THBS3 THEM4 THOC2 THSD4 TIA1 TICRR TIFA TIMELESS TIMP2 TIMP3 TINCR TJP2 TK1 TKT TLE4 TMC6 TMCC1 TMED8 TMEM164 TMEM26 TMEM260 TMEM268 TMEM43 TMEM45B TMEM63C TMEM94 TMPO TMPRSS13 TMPRSS4 TMSB10 TNFAIP2 TNFAIP3 TNFRSF11B TNFRSF12A TNFRSF21 TNFSF10 TNIK TNNT1 TNRC18 TNRC6B TNS1 TNS3 TNS4 TNXB TOB1 TOB2 TOM1L1 TOP2A TOPBP1 TOR1AIP2 TOR3A TPCN1 TPD52L1 TPX2 TRAK1 TRIB2 TRIM16 TRIM2 TRIM29 TRIM3 TRIM56 TRNT1 TRPV3 TSC22D3 TSKU TSPAN13 TSPAN15 TSPYL2 TST TSTD2 TTC14 TTC3 TTC39A TTC6 TTF2 TUBA1A TUBA1C TUBB3 TUBB4B TUBD1 TUBE1 TUBG2 TUBGCP3 TUFT1 TWF1 TYMS UBE2H UBL3 UBP1 UBQLN4 UBR7 UCK1 UGDH UGGT1 UGGT2 UGT1A6 UGT2B15 UIMC1 ULK1 UNC13D USP24 USP39 VANGL1 VASH1 VAT1 VBP1 VEGFB VEPH1 VEZT VKORC1L1 VMP1 VPS13B VPS36 VPS37A VPS37B VWA7 WARS1 WASL WBP2 WDHD1 WDPCP WDR62 WHRN WIPF1 WLS WNT2B WNT7B WWP1 XBP1 XPO1 XPOT XRCC3 YARS1 YIPF1 YPEL3 YWHAZ ZBTB10 ZBTB2 ZC3H12A ZC3HAV1 ZCCHC8 ZDHHC3 ZFHX3 ZFP30 ZFP36L2 ZFYVE16 ZGRF1 ZNF100 ZNF107 ZNF185 ZNF217 ZNF224 ZNF24 ZNF253 ZNF274 ZNF33B ZNF43 ZNF431 ZNF462 ZNF506 ZNF512B ZNF528 ZNF532 ZNF544 ZNF551 ZNF594 ZNF611 ZNF66 ZNF675 ZNF680 ZNF681 ZNF682 ZNF695 ZNF704 ZNF714 ZNF718 ZNF726 ZNF730 ZNF736 ZNF738 ZNF780B ZNF83 ZNF841 ZNF85 ZNF850 ZNRF3 ZSWIM4 ZUP1 ZWINT ZYG11A ZYX
Column: aav5590_Table_S3.xlsx-Diff_transcribed_genes_EPZ_3d-Table_S3A_Differentially_transcribed_genes_identified_by_Nascent-Seq_in_MCF7_cells_following_EPZ_treatment_3_days
Caption: http://advances.sciencemag.org/cgi/content/full/5/2/eaav5590/DC1

Paper: PMC6365116 (part 4 of 4)
